Paper: PMC6330472
Gene lists read by software from the paper's tables and supplementary files (Rummagene). Names were converted to human gene symbols, whatever the organism studied; row order is not kept.

Column: 13287_2018_1104_MOESM3_ESM.txt--GeneName
Caption: further understand the functional differences among the three types of MSCs, 142, 115, and 2**3**  Table S2. Differentially expressed gene. (TXT 109 kb)
Genes (742): AARD AARS1 ABCA8 ABCC4 ABCC5 ABHD4 ABHD5 ABTB2 ACKR3 ACP3 ACTG2 ACVR2A ACVRL1 ADAM33 ADAMTS1 ADAMTS2 ADAMTS5 ADAMTS7 ADAMTS9 ADAMTSL4 ADGRE5 ADGRG6 ADGRL2 ADGRL4 ADM2 ADORA2B AEBP1 AKR1B1 ALDH1A1 ALDH1L2 ALDH3B1 ALOX5AP AMIGO2 ANGPTL1 ANGPTL2 ANKRD1 ANTXR2 ANXA8 APBA2 APCDD1 APOD APOE APOL1 AQP1 AREG ARHGDIB ARID3A ARL4D ASAP3 ASF1B ASNS ASPH ASS1 ATAD2 ATF3 ATF4 ATP13A3 ATP1B1 ATP2C1 AURKA AURKB B3GNT2 BAMBI BCL2A1 BDKRB1 BDNF BGN BHLHA15 BICC1 BMPER BNC1 BST2 BTBD3 C1QTNF1 C1orf115 C1orf21 C1orf226 C3 CACNA2D1 CADM3 CAPG CARD16 CARS1 CASP1 CAVIN2 CCDC28A CCDC69 CCL2 CCL20 CCN2 CCN4 CCNA2 CCNL1 CD14 CD200 CD44 CDC20 CDC25A CDC42EP5 CDC45 CDC6 CDCA5 CDCP1 CDH13 CDH2 CDH24 CDK1 CDK17 CDKN1C CDT1 CEBPG CENPK CENPM CENPQ CGAS CHAC1 CHI3L1 CHI3L2 CHST7 CILP CITED2 CKAP2L CKS2 CLDN1 CLDN11 CLDN12 CLEC11A CLIC3 CLIP3 CLU CMKLR1 CMKLR2 CNR1 COL11A1 COL12A1 COL14A1 COL16A1 COL1A1 COL3A1 COL4A6 COL5A1 COL7A1 COL8A1 COL8A2 COLEC10 COXFA4L2 CPA4 CPT1C CPXM1 CRABP2 CRELD2 CRISPLD2 CRYBG1 CSF3 CSGALNACT1 CSPG4 CTH CTIF CTSC CTSF CTSK CUX1 CXCL1 CXCL12 CXCL2 CXCL3 CXCL5 CXCL8 CYBA CYBRD1 CYGB CYP1B1 CYP2S1 DAPK1 DAW1 DCBLD1 DCN DDAH2 DDIT3 DDR2 DDX10 DEPDC1 DEPP1 DEPTOR DIO2 DIP2C DKK1 DKK2 DMXL2 DNAJB9 DNAJC1 DNAJC12 DNAJC3 DNASE2 DOCK11 DPEP1 DPP4 DPT DRAM1 DSC3 DSCC1 DTL DTX4 DUSP23 DUSP5 DUSP6 EDEM1 EDN1 EDNRA EFEMP1 EFS EGR1 ELOVL3 ENPP1 EPAS1 EPHB2 ERBB2 EREG ERO1A ERRFI1 ETS2 EXO1 F2R F2RL1 F3 FAM111B FAM167A FAM171A1 FAM20C FAM89A FANCI FBLN1 FBLN2 FBLN5 FBXL7 FBXO5 FBXO8 FEN1 FGF2 FGF7 FHL2 FIBIN FICD FILIP1L FLNC FLRT2 FMOD FNBP1L FOSB FOXF1 FOXN3 FOXO1 FOXO3 FST FZD4 FZD8 GABARAPL1 GABRE GALNT1 GALNT15 GALNT5 GAS1 GAS6 GAS7 GASK1B GATA6 GCLM GDF15 GGT5 GINS1 GK GLA GLIPR2 GLUL GMNN GNG11 GPC3 GPC6 GPM6B GPNMB GPR173 GPR176 GPRC5B GPSM3 GPT2 GREM1 GRIN2D GRK5 H1-2 HAND2 HAPLN3 HAS2 HCLS1 HERC3 HERPUD1 HES1 HGF HIF3A HK2 HMGA2 HOXA11 HOXB3 HOXB5 HOXB6 HOXB7 HOXB8 HOXC10 HOXC4 HOXC8 HRH1 HS3ST3A1 HSD11B1 HSD17B14 HSD17B2 HSP90B1 HSPA13 HSPA1A HSPA1B HSPA2 HSPA5 HSPB6 HSPG2 HTR1B HTR7 HTRA1 HTRA3 HYOU1 ICAM1 ID2 IER3 IFI44 IGF1R IGFBP3 IGFBP4 IGFBP5 IL11 IL18R1 IL1A IL1R2 IL20RB IL32 IL33 IL33R IL4R IL6 IL6ST IL7R IMPA2 INHBA IP6K3 IQGAP2 IRF2BPL ITGA1 ITGA10 ITGA2 ITGBL1 ITM2C JCAD JUP KCNE4 KCNMA1 KDR KIAA1217 KIF14 KIF18A KIF20B KIF26B KIF2C KLF10 KLF2 KLF4 KLF5 KLF6 KLF9 KLHL5 KNL1 KPNA2 KREMEN1 KRT18 KRT19 KRT7 KRT8 LAMA5 LAYN LDOC1 LIF LIFR LIMK2 LIN28B LMCD1 LMO3 LMO7 LOXL1 LOXL3 LOXL4 LPAR3 LPXN LRATD2 LRFN4 LRIF1 LRIG1 LRIG3 LRRC32 LSAMP LSP1 LTBP2 LTBP3 LY96 LYAR MAB21L2 MAD2L1 MAEL MAFF MAFK MAGT1 MANF MAOA MARS2 MATN2 MCM10 MCM2 MCM3 MCM4 MCM8 MDFI MDK MEDAG MEGF10 MEGF8 MELTF MEST MET MFAP2 MFGE8 MGARP MIMS2 MMD MPHOSPH6 MRAS MSC MT1A MTHFD2 MXRA5 MYBL2 MYO10 MZT1 NAB1 NAMPT NBPF3 NCAM1 NCAPG NCAPH NCEH1 NDN NECTIN3 NEDD9 NEGR1 NEO1 NES NETO2 NFIX NFKB2 NFKBIZ NIBAN1 NMI NPTX2 NR4A2 NREP NRG1 NRK NRP2 NSMF NTM NUAK1 NUPR1 NYNRIN OLFML3 OLR1 ORC1 ORC6 OSBPL5 OSGIN2 P4HA3 PAM PAMR1 PAPPA PCBP4 PCDH10 PCDH18 PCDH7 PCK2 PCNX1 PDE4B PDE8A PDGFC PDGFD PDIA4 PDK4 PDLIM1 PDLIM3 PDPN PDZRN3 PEAR1 PFKFB4 PGGHG PGM1 PGM2L1 PHGDH PHLDA1 PID1 PIK3R1 PIM1 PISD PITX2 PKDCC PKP2 PLA2G4A PLAC9 PLAT PLAU PLBD1 PLCD3 PLEK2 PLEKHO2 PLK2 PLK4 PLPP1 PLPP3 PLPP4 PLXDC2 PMAIP1 PMP22 PNMT PODN PODNL1 POSTN PPAT PPP1R15A PRAG1 PRKD1 PRLR PRNP PROK1 PRR15 PRR5L PRRX1 PRSS12 PRXL2A PSAT1 PSPH PTGES PTGFR PTGS1 PTGS2 PTK2B PTPN13 PTPRG PTPRK PTPRN PVR PXK RAB20 RAB27A RAD51 RALGPS2 RAMP1 RCAN1 RFC3 RFLNB RGS4 RHOD RIMKLB RIPK2 RND3 RNF144A ROR1 ROR2 RORB RPRD1B RRM2 RSPO3 RTN1 S1PR3 SAA1 SAA2 SAMTOR SAT1 SCARA3 SDF2L1 SEL1L3 SELENOK SEMA3A SEMA7A SERPINE2 SERPINF1 SERPING1 SERTM2 SESN2 SESN3 SH3D19 SHC3 SHCBP1 SHMT2 SKA3 SLC10A7 SLC16A4 SLC1A1 SLC1A3 SLC1A4 SLC20A1 SLC22A15 SLC22A17 SLC22A3 SLC25A23 SLC26A2 SLC2A3 SLC30A1 SLC35F2 SLC38A1 SLC38A5 SLC39A10 SLC3A2 SLC46A3 SLC6A15 SLC6A9 SLC7A1 SLC7A11 SLC7A2 SLC7A5 SLC7A8 SLFN11 SLFN5 SLIT3 SLPI SMAD7 SMOX SMPDL3A SMYD3 SNAI1 SNTB2 SNX18 SOCS3 SORT1 SOX4 SP140L SPOCK1 SPON2 SPRY1 SPTBN2 SRGN SRPX ST3GAL5 ST6GAL2 ST6GALNAC5 STC1 STEAP1 STOM SULF1 SULF2 SULT1E1 SV2A SVEP1 SVIL SYNPO2 SYT11 TBC1D9 TBX2 TCEAL1 TCEAL3 TCEAL4 TCEAL7 TCF21 TCN2 TENT5B TEX2 TFPI TFPI2 TGFBR1 TGFBR2 THBD THBS1 THBS2 THY1 TIMP3 TIPARP TLR4 TMEM119 TMEM158 TMEM200A TMEM204 TMEM41B TMEM47 TMEM51 TMEM64 TMEM88 TMT1A TMX4 TNFAIP6 TNFRSF10A TNFRSF11B TNFRSF1B TNFRSF21 TNFSF15 TNS1 TOX2 TP53I11 TP53INP1 TPBG TPD52L1 TPST1 TRIB1 TRIB3 TRIP13 TRO TRPA1 TSPAN13 TSPAN15 TUBA1A UCN2 UCP2 UGCG ULK1 UNC5B VAMP8 VAT1L VCAN VEGFA VSIR VTN WARS1 WASF3 WNT5B YARS1 YRDC ZC3H12A ZFP57 ZMIZ1 ZNF395 ZNF469 ZNF595 ZNF697 ZWINT
